Source: Rummagene, which extracts columns of genes from supplementary tables. Genes are given as human symbols even where the study used another organism, and not in the table's order.

Genes (248): XAF1, CHADL, COL6A1, C2CD4D, C2CD4B, BNC2, COTL1, WSCD2, TACC3, VCAM1, EMILIN2, LRRC32, SEMA3D, FCGR3A, MDK, OPN3, FAM43B, ADAMTS12, CKAP2, MAP4K4, PARVG, CHI3L2, ENKUR, SELENON, FABP5, SERPINA5, AURKA, RALA, CCDC144A, CLEC3A, CYP3A5, IFI30, FBLN2, MFAP3L, CHST2, ENC1, CCNO, GABBR2, TYROBP, FMOD, C2, TAS1R3, TUBB3, CNN2, NCAPG2, IRAK2, CTSB, LILRB4, N4BP2, PRR11, NDC80, VEGFC, CAP1, FMNL3, NRP1, ZWINT, HSPA4L, TIMELESS, CENPM, LIMS2, NID1, ATP6V1A, SCG5, SFRP4, MYOF, RIC3, TGFB3, PCDHGC4, CBFA2T3, TMSB4X, COL9A3, CYBB, PHOSPHO1, GGTA1, DLGAP5, FRMD6, TYMS, TCEAL5, ARHGAP22, FEN1, R3HDML, SLC6A12, IMPG2, PRSS50, LY96, FBXO2, BMAL2, ADAMTS4, CD163, C1QA, CACNA1H, APOL1, ANPEP, C1QTNF6, IL4R, CHDH, EFEMP1, CCNB1, RFTN1, EXT1, CDH11, SNORC, SLC6A6, ARL4C, SH3PXD2B, PLK1, RETN, CTSZ, SCN2B, BMP2K, CENPW, RAMP1, OLFML3, UHRF1, TJP2, PEAK1, AQP1, MYH9, HOGA1, MMP11, EMILIN3, CCL3, KCNA6, MMP9, PIP4K2A, ACP5, PLAT, CENPF, SPI1, C8B, CXCL3, SLCO2A1, NRGN, TSPOAP1, HS6ST3, NES, HHIP, TWIST1, CD276, EDNRA, CCL4L2, KPNA2, CD53, C1QB, ENG, FAM13C, OLFML2B, CA12, POSTN, ITGA3, ANXA2R, GPNMB, TROAP, MEOX2, MARCKS, TNC, CPXM1, CRYBG3, SLC38A7, RNASE6, SPTBN5, DHFR, CCN5, NLN, C1QTNF2, NETO2, GAL3ST4, RAB7B, ZBTB20, CD248, FCGR1A, ADAM9, SERPINH1, HMCN1, ZBED6, ITIH5, MMP14, ECSCR, SH3PXD2A, LOXL1, CDCA8, PLEKHB1, GIMAP4, LGALS1, ZNF385C, MIA, TMSB10, LIPA, AURKB, FBXL16, IRX3, ADAMTS14, F13A1, GLB1L2, FGFBP2, CLEC3B, STXBP2, DLX5, MS4A6A, NTF3, C1QTNF5, FBN1, TFPI2, LOC102723728, TSPAN15, LCP1, SLC7A8, TAOK1, CSF1R, GPSM3, SH2B3, COXFA4L3, COL12A1, SOX8, CFH, CRHR1, ACTR3, ALOX5AP, MYO1B, TNFAIP8, IGSF21, CRIP1, CDH19, SEPTIN11, PDGFRB, ZEB2, MAFB, TPD52, PLEKHO1, TPST2, RNF144A, LAMB1, AIF1, OTOS, CTSK, CTPS1, MME, TPX2, NOX4, GPC4, FBLIM1, GFRA2, SERPINB2, VCAN, TPM4, KIF11, CDC20, NCR3LG1
Column: 40779_2025_637_MOESM3_ESM.xlsx-248_DEGs_in_the_gene_classifier-SYMBOL

Paper: PMC12395706
